Source: Rummagene, which extracts columns of genes from supplementary tables. Genes are given as human symbols even where the study used another organism, and not in the table's order.

Genes (146): ABL2, ADAM15, ADGRF5, ADGRL4, APOLD1, APP, AQP1, ARHGAP29, ARL15, BTNL9, CALCRL, CAVIN2, CCDC85B, CD34, CD81, CD93, CDH5, CLDN5, CLEC14A, CLIC4, CTNNB1, CXCL12, CYYR1, DEPP1, DLL4, DOCK9, DYNC1LI2, ECSCR, EFCAB14, EFNB2, EGFL7, EHD4, ELK3, EMCN, EMP1, EMP2, ENG, ESAM, FABP4, FKBP1A, FLT1, GARRE1, GASK1B, GIMAP1, GIMAP4, GIMAP7, GJA1, GNAI2, GNAQ, GNG11, GRB10, HBEGF, HEG1, HEY1, HLA-E, HSPG2, HYAL2, ICAM2, ID1, IFI27, IL3RA, IL6ST, INSR, INTS6, ITGA6, IVNS1ABP, JAM2, JMJD1C, KDR, KLF2, KLF4, LDB2, LIMCH1, LMCD1, LPAR6, LRP1, LUZP1, MAP4K4, MAST4, MECOM, MIDN, MMRN2, MTUS1, MYCT1, NFIB, NHERF2, NOTCH4, NPDC1, NRP1, PALMD, PCDH17, PEA15, PECAM1, PIK3C2A, PIK3R3, PLK2, PLPP1, PLPP3, PLVAP, PLXND1, PODXL, PTPN12, PTPRB, PTPRM, RAMP2, RAMP3, RBP7, RDX, RGS3, RILPL2, RNASE1, S100A16, S1PR1, SAT1, SEC14L1, SH3BP5, SLC2A3, SOCS2, SPRY1, SPTAN1, STC1, STING1, STOM, SWAP70, SYNPO, TACC1, TCF4, TGFBR2, TGM2, THBD, TIE1, TJP1, TM4SF1, TMEM204, TMEM88, TNFSF10, TNS2, TSPAN13, TSPAN14, UACA, UTRN, VAMP5, VWF, WWTR1, YBX3, ZEB1
Column: 12672_2025_2543_MOESM1_ESM.xlsx-Supplementary_Table_1-Table_S1_Representativeness_of_endothelial_genes_in_HCC

Genes (158): A2M, ABL2, ADAM15, ADGRF5, ADGRL4, APOLD1, APP, AQP1, ARHGAP29, ARL15, BCAM, BTNL9, CALCRL, CAVIN1, CAVIN2, CCDC85B, CD34, CD81, CD9, CD93, CDH5, CLDN5, CLEC14A, CLIC4, CRIP2, CTNNB1, CXCL12, CYYR1, DEPP1, DLL4, DOCK9, DYNC1LI2, ECSCR, EDNRB, EFCAB14, EFNB2, EGFL7, EHD4, ELK3, EMCN, EMP1, EMP2, ENG, EPAS1, ESAM, FABP4, FKBP1A, FLT1, GARRE1, GASK1B, GIMAP1, GIMAP4, GIMAP7, GJA1, GNAI2, GNAQ, GNG11, GRB10, GSN, HBEGF, HEG1, HEY1, HLA-E, HSPG2, HYAL2, ICAM2, ID1, IFI27, IGFBP4, IL3RA, IL6ST, INSR, INTS6, ITGA6, IVNS1ABP, JAG1, JAM2, JMJD1C, KDR, KLF2, KLF4, LDB2, LIMCH1, LMCD1, LPAR6, LUZP1, MAP4K4, MAST4, MECOM, MIDN, MMRN2, MTUS1, MYCT1, NFIB, NHERF2, NOTCH4, NPDC1, NRP1, PALMD, PCDH17, PEA15, PECAM1, PIK3C2A, PIK3R3, PLK2, PLPP1, PLPP3, PLVAP, PLXND1, PODXL, PTPN12, PTPRB, PTPRM, RAMP2, RAMP3, RBP7, RDX, RGS3, RILPL2, RNASE1, S100A16, S1PR1, SAT1, SEC14L1, SERTAD1, SH3BP5, SLC2A3, SOCS2, SOCS3, SPRY1, SPTAN1, STC1, STING1, STOM, SWAP70, SYNPO, TACC1, TCF4, TGFBR2, TGM2, THBD, TIE1, TIMP3, TJP1, TM4SF1, TMEM204, TMEM88, TNFSF10, TNS2, TSPAN13, TSPAN14, UACA, UTRN, VAMP5, VWF, WWTR1, YBX3, ZEB1
Column: 12672_2025_2543_MOESM1_ESM.xlsx-Supplementary_Table_1-Unnamed_7

Genes (66): ANG, APOC1, AQP1, BGN, C1GALT1, CASP8, CCNB1, CDK4, COL4A1, DEK, ENG, ETFB, ETS1, FBP1, FLNA, FNDC3A, FUOM, G6PD, ID3, IGFBP2, IQCB1, KAT2B, KHDC4, LRIG1, MAP1LC3A, MCAM, MGMT, MRM3, NUP188, NUP205, PEMT, PEX11G, PIK3R1, PLPP3, POGK, PPP1R3B, PRKCA, PRKCI, RARRES2, RCC2, RFWD3, RGCC, RILP, SAC3D1, SEC14L1, SERTAD1, SH2B3, SHPK, SIGIRR, SMPD4, STMN1, SUZ12, TGFBR2, TLCD1, TM7SF2, TMPO, TOPBP1, TSC22D3, U2SURP, UBAP2, USP1, USP38, VMO1, VPS36, VWA8, VWF
Column: 12672_2025_2543_MOESM1_ESM.xlsx-Supplementary_Table_4-Table_S4_Identified_TEC-related_genes

Paper: PMC12125411
